Paper: PMC12746755
Source: Rummagene, which extracts columns of genes from supplementary tables. Genes are given as human symbols even where the study used another organism, and not in the table's order.

Column: ndt-21-2881.nxml-Table_1-Gene_Name
Genes (9): CCDC152, CFAP54, GXYLT1, ASCC3, BMP3, SLC9C1, ERO1B, CCDC178, UFM1
